Source: Rummagene, which extracts columns of genes from supplementary tables. Genes are given as human symbols even where the study used another organism, and not in the table's order.

Genes (5): ADA2 DNASE2B PLD3 DNASE2 PLD4
Column: gkaf1302.nxml-Table_1-Gene

Genes (7): RNASET2 PLD4 PLD3 RNASE1 RNASE6 RNASE2 RNASE4
Column: gkaf1302.nxml-Table_2-Gene

Genes (6): ENPP5 ACP2 RNASET2 ACP3 ENPP4 ACP5
Column: gkaf1302.nxml-Table_3-Gene

Paper: PMC12684396
